Source: Rummagene, which extracts columns of genes from supplementary tables. Genes are given as human symbols even where the study used another organism, and not in the table's order.

Genes (2156): AAAS AACS AARS1 AASS ABCA1 ABCA2 ABCA7 ABCB1 ABCB4 ABCB7 ABCF3 ABCG1 ABHD12 ABHD14B ABHD15 ABHD17C ABHD18 ABHD2 ABHD5 ABL1 ABL2 ABLIM1 ABR ABTB1 ABTB2 ACAD10 ACAD9 ACADVL ACAT2 ACD ACER2 ACER3 ACOT2 ACOT8 ACOXL ACP5 ACSL1 ACSM3 ACSS1 ACSS2 ACTN1 ACTR3B ACTR3C ACVR1B ACVR1C ACVR2B ADAM12 ADAM28 ADAMTS17 ADAMTS6 ADAP2 ADCK5 ADCY3 ADD1 ADD2 ADD3 ADM ADTRP AFF1 AFF2 AFF3 AFMID AGAP9 AGER AGO1 AGO4 AGR2 AGTPBP1 AHI1 AIF1 AK3 AKAP6 AKAP7 AKR1B1 AKR1C2 AKT1S1 AKT3 ALDH1A1 ALDH1L2 ALDH2 ALDOA ALKBH5 ALKBH7 ALOX5 ALPL AMBRA1 AMN AMN1 AMY2B AMZ1 AMZ2 ANGEL1 ANKDD1B ANKH ANKHD1-EIF4EBP3 ANKMY1 ANKRD11 ANKRD13C ANKRD16 ANKRD23 ANKRD44 ANKRD6 ANO10 ANXA11 AOPEP AP2A2 AP2B1 AP2M1 AP3M2 AP3S1 AP4S1 APBA3 APBB1 APLF APOC1 APOE APOL1 APP AQP11 AQP9 AREG ARFGEF2 ARFRP1 ARG2 ARHGAP12 ARHGAP20 ARHGAP24 ARHGAP32 ARHGAP4 ARHGAP42 ARHGAP44 ARHGAP5 ARHGEF18 ARID3A ARID3B ARID5A ARL14EPL ARL17B ARL6IP1 ARL8A ARMC7 ARMCX2 ARRDC2 ARSB ARSD AS3MT ASAH1 ASCC1 ASF1B ASH1L ASMTL ASPHD2 ATAD3C ATF5 ATG4C ATN1 ATOX1 ATP1B3 ATP2A3 ATP5F1A ATP5F1E ATP5IF1 ATP5ME ATP5MF ATP5MJ ATP5MK ATP6V1B2 ATP6V1E2 ATRN ATRNL1 ATXN1 ATXN3 AUP1 AUTS2 AVEN AVIL AVL9 AVPI1 AZIN2 B3GLCT B4GALNT3 BACE2 BACH2 BAIAP2L1 BAK1 BANP BATF BBS4 BBS9 BCKDK BCL3 BCL6 BCORL1 BCR BEND3 BEND4 BET1L BEX4 BFSP2 BICD1 BIN1 BIN3 BLK BLOC1S1 BLVRA BMPR2 BNIP3 BORCS5 BPHL BPIFB1 BRAF BRAT1 BRD3OS BRK1 BTBD2 BTNL9 C11orf68 C11orf96 C12orf42 C12orf43 C15orf61 C17orf107 C18orf32 C19orf53 C1QB C1orf159 C1orf162 C1orf216 C1orf54 C2 C2orf15 C2orf68 C5AR1 C6orf136 C9orf72 CA11 CA13 CA2 CAB39L CABLES2 CACFD1 CALHM6 CAMK1D CAMK2N1 CAMK4 CAMKK1 CAMSAP2 CAPN7 CAPNS1 CAPS CAPS2 CARD11 CARD16 CARM1 CARMIL1 CARNMT1 CASD1 CASP6 CATSPER2 CATSPERB CBFA2T2 CBFB CBLB CC2D1A CCDC106 CCDC134 CCDC157 CCDC194 CCDC22 CCDC28B CCDC30 CCDC40 CCDC6 CCDC62 CCDC77 CCDC86 CCDC88A CCHCR1 CCM2 CCND3 CCNH CCNI CCR7 CCSER1 CCZ1B CD109 CD14 CD151 CD19 CD1C CD1D CD2AP CD300A CD320 CD38 CD72 CD74 CD79A CD81 CD84 CDAN1 CDC14B CDC16 CDC27 CDC42BPB CDC42EP4 CDC7 CDCA7L CDH1 CDK10 CDK11B CDK17 CDK19 CDK2AP1 CDK5RAP1 CDK5RAP3 CDKL5 CDKN2A CDKN2C CDR2 CEACAM21 CELF6 CELSR1 CEMIP2 CENPB CENPM CENPT CEP120 CEP126 CEP128 CEP131 CEP70 CEP76 CEP89 CERCAM CERK CERS4 CERS6 CETN2 CFAP100 CFAP141 CFAP20 CFAP70 CFAP96 CFL2 CFLAR CHAF1A CHCHD5 CHD3 CHD6 CHKA CHKB CHL1 CHLSN CHMP4C CHPT1 CHST15 CHST2 CHST7 CHSY1 CIAO3 CIB2 CIBAR2 CIZ1 CKAP4 CKB CLASP2 CLASRP CLCN4 CLCN5 CLDN12 CLDN15 CLIC3 CLIC4 CLIP1 CLIP4 CLMB CLMN CLP1 CLPTM1 CLVS1 CMC4 CMSS1 CMTM8 CMYA5 CNFN CNKSR2 CNNM3 CNNM4 CNP CNR1 CNR2 COASY COG1 COL17A1 COL9A3 COMMD9 COPS8 COQ7 COQ8A COX14 COX6A1 COX6B1 COX6C COX7A2 COX7B COX7C COX8A COXFA4L3 CPED1 CPM CPNE9 CPT1A CR1 CR1L CRACD CRACR2B CREB3L2 CREBL2 CRK CRLS1 CROCC CRTAM CRTC1 CRTC3 CRY1 CRYGS CRYL1 CSAD CSF3R CSNK2A1 CSRP1 CTDNEP1 CTH CTIF CTNNA3 CTNNAL1 CTSD CTSW CUL5 CUTA CUX1 CXCL1 CXCL13 CXCL14 CXCL16 CXCL2 CXCL3 CXCL5 CXCL8 CYB561 CYB5D1 CYB5R1 CYFIP2 CYP20A1 CYSTM1 CYTH3 D2HGDH DALRD3 DAP3 DAPK2 DARS2 DCAF10 DCAF12 DCAF4 DCAF7 DCAKD DCUN1D4 DCXR DDB1 DDI2 DDIAS DDT DDX24 DEGS2 DENND2C DGAT1 DGKA DGKQ DHRS1 DHRS7B DHRSX DHTKD1 DHX30 DHX32 DHX34 DIAPH2 DIP2C DISC1 DLG1 DLG2 DLGAP1 DLGAP4 DMD DMWD DNAAF1 DNAAF9 DNAH17 DNAJC1 DNAJC4 DNAJC6 DNAJC8 DNAL4 DNM2 DNMBP DOCK5 DOCK7 DOCK9 DOK3 DPAGT1 DPEP2 DPM3 DRAM1 DRC8 DRG1 DRG2 DSTYK DTNBP1 DUOX1 DUS1L DUSP14 DXO DYNC2I1 DYNC2I2 E4F1 EAPP EBF1 ECE1 ECH1 ECSIT EDA EEF1AKMT1 EEFSEC EEIG1 EFCAB13 EFNB1 EFNB2 EGLN2 EHMT1 EIF3CL EIF3G EIF3L EIF4EBP1 EIF5AL1 ELAPOR1 ELAPOR2 ELF2 ELF3 ELL2 ELOB EMILIN2 EML5 ENAH ENDOG ENG ENO1 ENTPD6 ENTPD7 EOLA1 EOLA2 EPB41 EPB41L2 EPN2 ERAL1 ERBB4 ERCC3 EREG ERGIC1 ERGIC3 ERI1 ERP27 ERV3-1 ERVK3-1 ETV5 ETV6 EVA1C EVI5 EVL EXD2 EXO5 EXOC7 EXOG EXOSC1 EXOSC4 EXT1 EZH1 F3 F8 FA2H FAAH2 FAAP20 FADD FAHD2B FAM120AOS FAM120B FAM120C FAM133B FAM135A FAM13A FAM149A FAM156A FAM162A FAM169A FAM174B FAM177B FAM193A FAM193B FAM194C FAM222B FAM229B FAM234A FAM89A FANCC FARP2 FASTK FAU FAXDC2 FBP1 FBRSL1 FBXL13 FBXL14 FBXL19 FBXL22 FBXL4 FBXO10 FBXO16 FBXO2 FBXO31 FBXO32 FBXO33 FBXO42 FCER1G FCER2 FCGBP FCHO1 FCHO2 FCMR FDX2 FES FGF9 FGFRL1 FHIP1A FHIP1B FHIT FKBP14 FKBP4 FKBP5 FKBP8 FKBPL FKTN FLCN FLNB FLOT1 FLOT2 FLT3 FLT3LG FLYWCH1 FMNL2 FOSL1 FOXD1 FOXK1 FOXK2 FOXO1 FOXO3B FOXP1 FRMD6 FTCDNL1 FTH1 FTSJ1 FURIN FXYD1 FXYD5 FXYD7 FZD3 G0S2 G6PD GAA GAB1 GAB2 GABARAP GABPB1 GABRR2 GADD45GIP1 GALNT2 GAMT GAN GAPDH GARIN1A GARNL3 GAS2 GATD3 GBA2 GBGT1 GCHFR GCNA GCNT1 GCNT2 GDF7 GDI2 GDPD5 GEMIN5 GFOD1 GFPT1 GGA2 GGA3 GGCX GGT1 GGT7 GHDC GIT1 GKAP1 GLA GLCE GLG1 GLI1 GLTP GLUL GMPPB GNA12 GNA15 GNAO1 GNB4 GNB5 GNG5 GNG7 GNPAT GNPTAB GNS GOLPH3L GOT1 GPAA1 GPATCH8 GPC5 GPHRB GPI GPM6A GPN1 GPR146 GPR155 GPR160 GPR171 GPS1 GPX1 GPX4 GRAMD1A GRAMD1B GRAMD1C GRAP GRAP2 GRINA GRIP1 GRK5 GRWD1 GSAP GSK3A GSTA1 GSTP1 GTF2F1 GTF2H1 GTF2H2 GTF2IRD2 GTF3C2 GUSB GYPC GYS1 H1-10 HAAO HABP4 HACD2 HACD3 HACL2 HADH HAGHL HARBI1 HAUS4 HAVCR2 HCFC1R1 HCK HDAC2 HDAC4 HDAC5 HDAC6 HDAC8 HDHD5 HEATR5A HEBP1 HECTD4 HELB HELQ HEMK1 HES4 HEXA HEXB HEXIM2 HIBADH HIBCH HIC1 HIF1A HIF1AN HIP1R HIPK2 HIRA HIVEP3 HK2 HLA-DQB2 HLA-DRB1 HLX HM13 HMGB2 HMGB3 HOMER1 HOOK1 HPS6 HS6ST1 HSBP1L1 HSD17B14 HSDL1 HSDL2 HSPA2 HSPA5 HSPB1 HSPBAP1 HTR3A HYI ICAM1 ICOSLG IDH3B IFI27L2 IFNGR2 IFT52 IGBP1 IGF1 IGF1R IGF2BP3 IGFBP3 IGHMBP2 IKBIP IL10 IL10RA IL10RB IL13RA1 IL15RA IL1B IL1R2 IL1RN IL21R IL2RA IL4R IL5RA IL9R ILF2 IMP4 IMPA2 IMPDH1 IMPG2 INAFM1 INPP5A INPP5B INPP5D INSIG2 INSR INTS10 INTS4 INTS6 IQGAP2 IRAK1 IRAK2 IRAK3 IRF4 IRS1 IRS2 ISOC1 ITCH ITFG2 ITGA10 ITGA2 ITGAM ITGAV ITGAX ITGB8 ITIH4 ITM2B ITPKB ITPKC ITPRIPL2 JADE3 JAK3 JAM3 JARID2 JDP2 JMJD8 JMY JSRP1 KANK1 KANTR KARS1 KAT6A KBTBD3 KBTBD4 KCNC3 KCNK6 KCNN3 KCNQ3 KCNQ5 KCTD13 KCTD20 KCTD21 KCTD7 KDM3B KDM4B KDM5B KHDRBS2 KHDRBS3 KHK KHNYN KIAA0319 KIAA0319L KIAA1217 KIAA1958 KIF13A KIF5C KIFBP KIFC2 KIZ KLC4 KLF3 KLHDC1 KLHDC10 KLHDC2 KLHDC4 KLHL20 KLHL22 KLHL24 KLHL29 KLHL32 KLHL6 KLHL8 KLK1 KMT5C KPNA3 KRIT1 KRT17 KRT18 KRT19 KRT8 L2HGDH L3MBTL4 LACTB LAIR1 LAMA3 LAMA5 LAMB3 LAMC1 LAMC2 LAMTOR4 LAPTM4A LAPTM4B LARGE1 LATS2 LAYN LCN10 LCN2 LCORL LDHA LDHB LDHC LDLRAD4 LEKR1 LENG9 LGALS1 LGMN LHFPL2 LHPP LIAT1 LIMD2 LIMK2 LIN52 LINC02798 LINGO1 LITAF LMBR1L LMF1 LMF2 LMNB1 LNX2 LOC102723996 LOC400499 LOC730098 LONP1 LONP2 LONRF3 LPCAT3 LRCH3 LRCH4 LRP11 LRP5 LRRC14 LRRC23 LRRC37A LRRC40 LRRC41 LRRC58 LRRC75A LRRC8D LSP1 LSR LTAP1 LY9 LYSMD4 MACROD1 MAD2L2 MAGED1 MAIP1 MAML3 MAN2B1 MAP1LC3A MAP2K1 MAP2K5 MAP3K13 MAP3K14 MAP3K21 MAP3K5 MAP3K8 MAP4K2 MAP4K3 MAPK13 MAPK3 MAPK8 MAPK8IP3 MAPKBP1 MARCHF3 MARCHF8 MARCHF9 MARCKSL1 MARK4 MARS1 MAST4 MAU2 MAZ MBD3 MBOAT7 MBTD1 MCAM MCC MCM5 MCM8 MCTP2 MDK MECP2 MED24 MEGF9 MERTK METAP1D METTL16 METTL22 METTL26 MFHAS1 MFSD12 MFSD2A MGMT MGRN1 MIB2 MICALL1 MICOS13 MICU1 MICU3 MID1 MID2 MIF MILR1 MIMS1 MISFA MITD1 MLXIP MMP1 MMP12 MMP9 MMUT MOB1B MORC4 MOSMO MOXD1 MPP1 MPP7 MRFAP1L2 MROH1 MRPL36 MRPL48 MRPL52 MRPL53 MRPL55 MRPL57 MRPS17 MRPS18A MRPS21 MSI2 MSMB MT2A MTA3 MTAP MTCH2 MTCL1 MTFP1 MTHFD1L MTHFD2 MTMR8 MTRFR MUC16 MVB12B MVK MVP MXI1 MYBPC2 MYH11 MYO15B MYO19 MYO1G MYO5B MYO9B MYOCOS MYOM1 MYPOP MYRFL MYT1 N4BP2 N4BP3 NAA38 NABP2 NACC1 NADSYN1 NAMPT NAPEPLD NAPRT NARF NARS2 NAXE NBDY NBEA NBPF1 NBPF14 NBPF15 NBPF20 NCDN NCF1 NCK2 NCKIPSD NCMAP NCOA1 NCOA7 NDC1 NDRG3 NDUFA1 NDUFA11 NDUFA13 NDUFA2 NDUFA3 NDUFAF2 NDUFAF3 NDUFAF6 NDUFB1 NDUFB11 NDUFB2 NDUFC1 NDUFC2 NDUFS1 NDUFS5 NDUFS7 NDUFS8 NDUFV2 NECAB3 NECTIN1 NEIL1 NEIL2 NEK10 NEK4 NEK9 NELFE NELL2 NENF NEO1 NETO2 NEXMIF NF2 NFATC1 NFIC NFKB2 NFX1 NFXL1 NHERF1 NHP2 NIBAN3 NICOL1 NINJ1 NIPA1 NIPSNAP1 NIPSNAP2 NISCH NKD1 NLGN3 NLRP1 NME4 NMNAT3 NMRAL1 NMRK1 NMT2 NOL10 NOL3 NOMO1 NOMO2 NOMO3 NOTCH2NLA NPIPA1 NPIPB13 NPIPB15 NPL NPRL3 NQO2 NR1D1 NR2C1 NR3C2 NRF1 NRIP1 NSD2 NSDHL NSMCE1 NT5C2 NT5DC3 NTRK2 NTS NUAK2 NUDT2 NUMB NUP210 NUP62CL NUP85 NXF1 NXN NXPH4 OAZ2 OBSCN OCEL1 OCRL ODF2L ODR4 OGFOD2 OGFR OGG1 OIP5 OOEP ORC6 OSM OST4 OTUD5 OTUD7B OXA1L P2RX1 P2RX5 P2RY13 P2RY8 P4HB PA2G4 PABIR2 PABPN1 PACRGL PACS1 PADI2 PAFAH1B3 PALS2 PAM PAN2 PARD6G PARP16 PARP6 PARVB PATL2 PAWR PCDH9 PCED1A PCED1B PCNX4 PCSK7 PDE3B PDE4A PDE6D PDE7B PDE8A PDGFD PDHX PDK3 PDPR PDXK PEAK1 PEG10 PELI2 PER2 PET100 PEX11G PEX6 PFKFB3 PFKL PGAM5 PGAP1 PGGHG PHACTR4 PHGDH PHKA2 PHLDB2 PHLDB3 PHLPP1 PHLPP2 PHPT1 PHYKPL PI3 PIAS2 PIDD1 PIGB PIGM PIGU PIGX PIK3CB PIK3CD PIK3IP1 PIK3R5 PILRA PIM1 PIM2 PIN4 PIP4P1 PIP5K1B PIP5K1C PITPNM2 PKD1 PKHD1L1 PKM PKN1 PKN3 PKP4 PLAAT4 PLAG1 PLAU PLAUR PLB1 PLCH2 PLCL2 PLCXD1 PLD3 PLD4 PLD6 PLEKHA1 PLEKHA6 PLEKHA7 PLEKHB1 PLEKHG1 PLEKHG2 PLEKHG7 PLIN2 PLK3 PLOD1 PLPP1 PLPP3 PLSCR1 PLXNB2 PLXND1 PMEPA1 PMM2 PMPCA PNPLA2 PNPLA6 PNPLA7 POFUT3 POFUT4 POLB POLD4 POLE2 POLL POLR1E POLR2I POLR2J2 POLR2L POLR3C POLR3E POLRMT POMC PPARA PPARD PPARG PPCDC PPDPF PPFIBP2 PPIF PPIH PPIL6 PPIP5K1 PPM1F PPM1N PPP1R12B PPP1R13B PPP1R14A PPP1R16B PPP1R37 PPP1R3B PPP1R3E PPP2R3B PPP2R3C PPP6C PPT1 PRAF2 PRAG1 PRB3 PRCD PRDM1 PRDX2 PRDX6 PRELID2 PRH2 PRICKLE1 PRKAR1B PRKAR2A PRKCB PRKCE PRKCZ PRKG1 PRKN PRNP PROSER3 PRPS2 PRR4 PRSS21 PRXL2A PSD3 PSEN1 PSMC1 PSMD2 PSMD5 PSMF1 PTCD3 PTGS2 PTK2 PTPMT1 PTPN1 PTPN13 PTPN20 PTPRG PTPRK PTPRO PTPRS PWWP2B PWWP3A PXDC1 PYCR3 PYGB PYGM PYHIN1 PYM1 QPCT QPCTL QPRT QSOX2 RAB11FIP3 RAB11FIP5 RAB20 RAB23 RAB37 RAB39B RAB3A RAB3IP RAB40C RAB7A RABEPK RABGAP1 RABGGTA RABL2A RACK1 RAD23A RAD54L RAD54L2 RAPGEF5 RARRES1 RASGRF1 RASGRP2 RASSF6 RASSF8 RAVER1 RAVER2 RB1 RBFOX2 RBM11 RBM23 RBM27-POU4F3 RBM38 RBM47 RCBTB1 RCBTB2 RCCD1 RCSD1 RECK RELB RELL2 RENBP RERE RETREG1 RETREG3 REX1BD RGL2 RGPD5 RGPD8 RGS7 RHBDL2 RHD RHOF RHOG RHOH RHOT2 RHPN2 RILPL1 RILPL2 RIMKLB RING1 RIPOR1 RITA1 RMI1 RMI2 RMND1 RNASEH2C RNF130 RNF138 RNF144B RNF149 RNF19B RNF215 RNF220 RNF24 RNF25 RNF31 ROBO1 ROMO1 ROR1 RPA2 RPA3 RPH3AL RPL10 RPL11 RPL12 RPL17 RPL19 RPL26 RPL28 RPL32 RPL34 RPL35A RPL36 RPL36A RPL37 RPL37A RPL38 RPL39 RPL4 RPL41 RPL5 RPL8 RPLP2 RPRD1A RPS10 RPS10-NUDT3 RPS12 RPS13 RPS15 RPS15A RPS21 RPS23 RPS24 RPS25 RPS27 RPS27A RPS28 RPS29 RPS3 RPS3A RPS5 RPS6KA3 RPS6KA6 RPS6KB2 RPS8 RPSA RPSA2 RPUSD3 RRAGD RRP7A RSAD1 RSPH9 RTL8C RUBCNL RUFY3 RUNX1 S100A2 S100A7 S100A8 S100A9 S100P S1PR1 SACK1E SAMD1 SAMD10 SAMD12 SAP30 SARAF SARM1 SARS1 SARS2 SAT2 SATB1 SBF2 SBNO1 SBNO2 SC5D SCAMP4 SCAMP5 SCAP SCAPER SCARB1 SCD5 SCGB3A1 SCMH1 SCO2 SCX SCYL1 SDAD1 SDK1 SDK2 SEC22A SEC23A SEC24A SEC24B SEC62 SECISBP2L SEL1L3 SELENOM SELENON SELENOO SELL SELPLG SENP3 SENP5 SEPTIN1 SEPTIN9 SERAC1 SERF2 SERINC5 SERPINB6 SERPINE1 SETD9 SF3A2 SFMBT1 SFN SFXN5 SGF29 SGPP2 SGSM2 SGSM3 SH2D2A SH2D3A SH3GLB2 SH3PXD2A SHARPIN SHB SHF SHISA8 SHISAL2A SHKBP1 SHLD2 SHMT2 SHPK SIDT2 SIGIRR SIK2 SIMC1 SIPA1 SIPA1L1 SIPA1L2 SIPA1L3 SIRT2 SLA SLAIN1 SLBP SLC15A3 SLC16A1 SLC17A9 SLC18B1 SLC19A2 SLC1A4 SLC22A15 SLC23A2 SLC23A3 SLC24A1 SLC25A1 SLC25A14 SLC25A17 SLC25A29 SLC25A37 SLC25A39 SLC25A43 SLC26A11 SLC27A2 SLC29A3 SLC2A11 SLC2A5 SLC2A6 SLC2A9 SLC30A4 SLC35A2 SLC35A5 SLC35F1 SLC35F2 SLC37A3 SLC38A12 SLC39A1 SLC39A3 SLC39A4 SLC39A9 SLC41A2 SLC44A1 SLC44A2 SLC49A4 SLC4A2 SLC5A11 SLC5A6 SLC6A16 SLC7A5 SLC7A7 SLC9A1 SLC9B2 SLCO4A1 SLMAP SMARCA4 SMCHD1 SMG6 SMG9 SMIM14 SMN1 SMPD1 SMPDL3B SMTN SMURF2 SMYD3 SNAP47 SNAPC1 SNAPC3 SNED1 SNRPN SNTA1 SNTB2 SNX4 SNX8 SNX9 SOCS3 SOD1 SORBS3 SORD SORL1 SOS2 SPACDR SPART SPATA20 SPATA24 SPATA33 SPATA6 SPDYA SPDYE1 SPDYE2 SPHK2 SPIN2B SPINT1 SPINT2 SPMIP4 SPNS1 SPOCK2 SPON2 SPP1 SPRED1 SPRED2 SPRR1B SPRY1 SPSB1 SRD5A1 SREK1IP1 SRM SRPK2 SSH2 ST14 ST6GAL1 ST6GALNAC3 ST6GALNAC4 ST7 STAG1 STAG3 STARD10 STARD9 STAT3 STAT4 STATH STEAP1B STK3 STK32C STMN1 STOM STS STX3 STX5 SUFU SUGCT SUGP1 SULF2 SULT1A3 SUPT7L SUPV3L1 SVIL SYAP1 SYNGR1 SYT17 SYTL3 SZT2 TACC3 TACO1 TAF3 TAF6L TAF9B TAFAZZIN TAMALIN TANC1 TANC2 TANGO6 TARS3 TATDN3 TBC1D15 TBC1D16 TBC1D2B TBC1D8 TBC1D9 TBCCD1 TBCD TBL1X TBL3 TBXAS1 TCEA2 TCEAL4 TCF7 TCF7L1 TCFL5 TCN2 TCP11L2 TCTN2 TECPR2 TECR TELO2 TENM4 TESK1 TESK2 TEX14 TEX22 TEX30 TFB1M TFDP2 TFE3 TFEC TFF3 TG TGFB1 TGFBI TGIF1 TGIF2-RAB5IF THAP11 THEMIS2 THOC1 THOP1 THRB TIMM17B TIMM44 TIMM50 TIMM8B TIMP2 TINCR TLCD3A TLCD4 TLE1 TLE5 TLR2 TM4SF1 TMA7 TMBIM1 TMC8 TMCO6 TMEM106A TMEM140 TMEM143 TMEM156 TMEM161A TMEM163 TMEM170B TMEM175 TMEM178B TMEM184B TMEM185B TMEM205 TMEM238 TMEM25 TMEM259 TMEM273 TMEM38A TMEM38B TMEM45A TMEM62 TMEM63A TMEM71 TMEM80 TMPRSS9 TMSB10 TMTC2 TMX2 TNC TNFAIP6 TNFSF8 TNRC6C TNS3 TOM1L2 TOMM5 TOPORS TOX2 TP53I3 TP53INP1 TPCN1 TPCN2 TPD52L2 TPI1 TPM1 TPP1 TPRA1 TPRG1L TPST1 TRABD TRABD2A TRAPPC6B TRIB3 TRIM28 TRIP10 TRMT1 TRMT10B TRMT10C TRMT2B TRMT61B TRNAU1AP TRPC1 TRPC4AP TRPS1 TRPT1 TRPV3 TSNARE1 TSPAN13 TSPAN17 TSTD1 TTC21A TTC3 TUBB2A TUBB4B TUBD1 TUBE1 TUBG2 TUBGCP4 TUBGCP6 TXK TXNDC16 TYW1B TYW2 TZMP1 U2AF1 UBA52 UBAP1L UBAP2 UBE2D2 UBE2E2 UBE2E3 UBE2O UBE2R2 UBE3D UBE4B UBL5 UBL7 UBQLN4 UBR1 UBTD1 UBTD2 UBXN11 UBXN2A UCK1 UCP2 UGT8 ULK1 UMAD1 UNC45A UNK UNKL UPP1 UQCC1 UQCR10 UQCR11 UQCRQ URGCP USP20 USP32 USP36 USP37 USP50 USP53 USP54 USP8 VAC14 VASH1 VAV1 VAV3 VEGFA VEGFB VHL VKORC1 VKORC1L1 VMP1 VPREB3 VPS16 VPS33A VPS37B VPS4A VSIG1 VTA1 WASHC1 WBP1 WBP2 WBP2NL WDR13 WDR45 WDR54 WDR6 WDR74 WFDC2 WFS1 WIPF3 WWC1 WWOX XNDC1N XYLT1 YAE1 YAP1 YARS1 YEATS2 YIPF2 YLPM1 YPEL1 YPEL2 YPEL3 ZAP70 ZBED8L ZBTB16 ZBTB26 ZBTB32 ZBTB44 ZBTB46 ZBTB7A ZC3H14 ZC3HC1 ZC4H2 ZCWPW1 ZDBF2 ZDHHC4 ZDHHC9 ZEB2 ZER1 ZFHX2 ZFP57 ZFPM1 ZFTRAF1 ZFYVE16 ZG16B ZGRF1 ZHX1-C8orf76 ZHX2 ZHX3 ZKSCAN8 ZMYM2 ZMYM5 ZMYND11 ZNF134 ZNF141 ZNF142 ZNF16 ZNF165 ZNF169 ZNF2 ZNF212 ZNF215 ZNF248 ZNF250 ZNF251 ZNF26 ZNF268 ZNF286A ZNF292 ZNF296 ZNF316 ZNF318 ZNF331 ZNF33B ZNF358 ZNF37A ZNF382 ZNF383 ZNF385A ZNF408 ZNF426 ZNF446 ZNF532 ZNF540 ZNF546 ZNF549 ZNF554 ZNF559-ZNF177 ZNF569 ZNF579 ZNF580 ZNF594 ZNF600 ZNF611 ZNF615 ZNF688 ZNF703 ZNF711 ZNF746 ZNF75D ZNF777 ZNF780A ZNF780B ZNF783 ZNF785 ZNF786 ZNF79 ZNF804A ZNF805 ZNF816-ZNF321P ZNF821 ZNF829 ZNF84 ZNHIT2 ZNRD2 ZNRF1 ZNRF3 ZP3 ZSCAN9 ZSWIM6 ZSWIM9 ZW10
Column: ccr-24-3679_supplementary_data_s1_suppds1.xlsx-Fig_4C-Gene_id

Genes (2160): AAAS AACS AARS1 AASS ABCA1 ABCA2 ABCA7 ABCB1 ABCB4 ABCB7 ABCF3 ABCG1 ABHD12 ABHD14B ABHD15 ABHD17C ABHD18 ABHD2 ABHD5 ABL1 ABL2 ABLIM1 ABR ABTB1 ABTB2 ACAD10 ACAD9 ACADVL ACAT2 ACD ACER2 ACER3 ACOT2 ACOT8 ACOXL ACP5 ACSL1 ACSM3 ACSS1 ACSS2 ACTN1 ACTR3B ACTR3C ACVR1B ACVR1C ACVR2B ADAM12 ADAM28 ADAMTS17 ADAMTS6 ADAP2 ADCK5 ADCY3 ADD1 ADD2 ADD3 ADM ADTRP AFF1 AFF2 AFF3 AFMID AGAP9 AGER AGO1 AGO4 AGR2 AGTPBP1 AHI1 AIF1 AK3 AKAP6 AKAP7 AKR1B1 AKR1C2 AKT1S1 AKT3 ALDH1A1 ALDH1L2 ALDH2 ALDOA ALKBH5 ALKBH7 ALOX5 ALPL AMBRA1 AMN AMN1 AMY2B AMZ1 AMZ2 ANGEL1 ANKDD1B ANKH ANKHD1-EIF4EBP3 ANKMY1 ANKRD11 ANKRD13C ANKRD16 ANKRD23 ANKRD44 ANKRD6 ANO10 ANXA11 AOPEP AP2A2 AP2B1 AP2M1 AP3M2 AP3S1 AP4S1 APBA3 APBB1 APLF APOC1 APOE APOL1 APP AQP11 AQP9 AREG ARFGEF2 ARFRP1 ARG2 ARHGAP12 ARHGAP20 ARHGAP24 ARHGAP32 ARHGAP4 ARHGAP42 ARHGAP44 ARHGAP5 ARHGEF18 ARID3A ARID3B ARID5A ARL14EPL ARL17B ARL6IP1 ARL8A ARMC7 ARMCX2 ARRDC2 ARSB ARSD AS3MT ASAH1 ASB3 ASCC1 ASF1B ASH1L ASMTL ASPHD2 ATAD3C ATF5 ATG4C ATN1 ATOX1 ATP1B3 ATP2A3 ATP5F1A ATP5F1E ATP5IF1 ATP5ME ATP5MF ATP5MJ ATP5MK ATP6V1B2 ATP6V1E2 ATRN ATRNL1 ATXN1 ATXN3 AUP1 AUTS2 AVEN AVIL AVL9 AVPI1 AZIN2 B3GLCT B4GALNT3 BACE2 BACH2 BAIAP2L1 BAK1 BANP BATF BBS4 BBS9 BCKDK BCL3 BCL6 BCORL1 BCR BEND3 BEND4 BET1L BEX4 BFSP2 BICD1 BIN1 BIN3 BLK BLOC1S1 BLVRA BMPR2 BNIP3 BORCS5 BPHL BPIFB1 BRAF BRAT1 BRD3OS BRK1 BTBD2 BTNL9 C11orf68 C11orf96 C12orf42 C12orf43 C15orf61 C17orf107 C18orf32 C19orf53 C1QB C1orf159 C1orf162 C1orf216 C1orf54 C2 C2orf15 C2orf68 C5AR1 C6orf136 C9orf72 CA11 CA13 CA2 CAB39L CABLES2 CACFD1 CALHM6 CAMK1D CAMK2N1 CAMK4 CAMKK1 CAMSAP2 CAPN7 CAPNS1 CAPS CAPS2 CARD11 CARD16 CARM1 CARMIL1 CARNMT1 CASD1 CASP6 CATSPER2 CATSPERB CBFA2T2 CBFB CBLB CC2D1A CCDC106 CCDC134 CCDC157 CCDC194 CCDC22 CCDC28B CCDC30 CCDC40 CCDC6 CCDC62 CCDC77 CCDC86 CCDC88A CCHCR1 CCM2 CCND3 CCNH CCNI CCR7 CCSER1 CCZ1B CD109 CD14 CD151 CD19 CD1C CD1D CD2AP CD300A CD320 CD38 CD72 CD74 CD79A CD81 CD84 CDAN1 CDC14B CDC16 CDC27 CDC42BPB CDC42EP4 CDC7 CDCA7L CDH1 CDK10 CDK11B CDK17 CDK19 CDK2AP1 CDK5RAP1 CDK5RAP3 CDKL5 CDKN2A CDKN2C CDR2 CEACAM21 CELF6 CELSR1 CEMIP2 CENPB CENPM CENPT CEP120 CEP126 CEP128 CEP131 CEP70 CEP76 CEP89 CERCAM CERK CERS4 CERS6 CETN2 CFAP100 CFAP141 CFAP20 CFAP70 CFAP96 CFL2 CFLAR CHAF1A CHCHD5 CHD3 CHD6 CHKA CHKB CHL1 CHLSN CHMP4C CHPT1 CHST15 CHST2 CHST7 CHSY1 CIAO3 CIB2 CIBAR2 CIZ1 CKAP4 CKB CLASP2 CLASRP CLCN4 CLCN5 CLDN12 CLDN15 CLIC3 CLIC4 CLIP1 CLIP4 CLMB CLMN CLP1 CLPTM1 CLVS1 CMC4 CMSS1 CMTM8 CMYA5 CNFN CNKSR2 CNNM3 CNNM4 CNP CNR1 CNR2 COASY COG1 COL17A1 COL9A3 COMMD9 COPS8 COQ7 COQ8A COX14 COX6A1 COX6B1 COX6C COX7A2 COX7B COX7C COX8A COXFA4L3 CPED1 CPM CPNE9 CPT1A CR1 CR1L CRACD CRACR2B CREB3L2 CREBL2 CRK CRLS1 CROCC CRTAM CRTC1 CRTC3 CRY1 CRYGS CRYL1 CSAD CSF3R CSNK2A1 CSRP1 CTDNEP1 CTH CTIF CTNNA3 CTNNAL1 CTSD CTSW CUL5 CUTA CUX1 CXCL1 CXCL13 CXCL14 CXCL16 CXCL2 CXCL3 CXCL5 CXCL8 CYB561 CYB5D1 CYB5R1 CYFIP2 CYP20A1 CYSTM1 CYTH3 D2HGDH DALRD3 DAP3 DAPK2 DARS2 DCAF10 DCAF12 DCAF4 DCAF7 DCAKD DCUN1D4 DCXR DDB1 DDI2 DDIAS DDT DDX24 DEGS2 DENND2C DGAT1 DGKA DGKQ DHRS1 DHRS7B DHRSX DHTKD1 DHX30 DHX32 DHX34 DIAPH2 DIP2C DISC1 DLG1 DLG2 DLGAP1 DLGAP4 DMD DMWD DNAAF1 DNAAF9 DNAH17 DNAJC1 DNAJC4 DNAJC6 DNAJC8 DNAL4 DNM2 DNMBP DOCK5 DOCK7 DOCK9 DOK3 DPAGT1 DPEP2 DPM3 DRAM1 DRC8 DRG1 DRG2 DSTYK DTNBP1 DUOX1 DUS1L DUSP14 DXO DYNC2I1 DYNC2I2 E4F1 EAPP EBF1 ECE1 ECH1 ECSIT EDA EEF1AKMT1 EEFSEC EEIG1 EFCAB13 EFNB1 EFNB2 EGLN2 EHMT1 EIF3CL EIF3G EIF3L EIF4EBP1 EIF5AL1 ELAPOR1 ELAPOR2 ELF2 ELF3 ELL2 ELOB EMILIN2 EML5 ENAH ENDOG ENG ENO1 ENTPD6 ENTPD7 EOLA1 EOLA2 EPB41 EPB41L2 EPN2 ERAL1 ERBB4 ERCC3 EREG ERGIC1 ERGIC3 ERI1 ERP27 ERV3-1 ERVK3-1 ETV5 ETV6 EVA1C EVI5 EVL EXD2 EXO5 EXOC7 EXOG EXOSC1 EXOSC4 EXT1 EZH1 F3 F8 FA2H FAAH2 FAAP20 FADD FAHD2B FAM120AOS FAM120B FAM120C FAM133B FAM135A FAM13A FAM149A FAM156A FAM162A FAM169A FAM174B FAM177B FAM193A FAM193B FAM194C FAM222B FAM229B FAM234A FAM89A FANCC FARP2 FASTK FAU FAXDC2 FBP1 FBRSL1 FBXL13 FBXL14 FBXL19 FBXL22 FBXL4 FBXO10 FBXO16 FBXO2 FBXO31 FBXO32 FBXO33 FBXO42 FCER1G FCER2 FCGBP FCHO1 FCHO2 FCMR FDX2 FES FGF9 FGFRL1 FHIP1A FHIP1B FHIT FKBP14 FKBP4 FKBP5 FKBP8 FKBPL FKTN FLCN FLNB FLOT1 FLOT2 FLT3 FLT3LG FLYWCH1 FMNL2 FOSL1 FOXD1 FOXK1 FOXK2 FOXO1 FOXO3B FOXP1 FRMD6 FTCDNL1 FTH1 FTSJ1 FURIN FXYD1 FXYD5 FXYD7 FZD3 G0S2 G6PD GAA GAB1 GAB2 GABARAP GABPB1 GABRR2 GADD45GIP1 GALNT2 GAMT GAN GAPDH GARIN1A GARNL3 GAS2 GATD3 GBA2 GBGT1 GCHFR GCNA GCNT1 GCNT2 GDF7 GDI2 GDPD5 GEMIN5 GFOD1 GFPT1 GGA2 GGA3 GGCX GGT1 GGT7 GHDC GIT1 GKAP1 GLA GLCE GLG1 GLI1 GLTP GLUL GMPPB GNA12 GNA15 GNAO1 GNB4 GNB5 GNG5 GNG7 GNPAT GNPTAB GNS GOLPH3L GOT1 GPAA1 GPATCH8 GPC5 GPHRB GPI GPM6A GPN1 GPR146 GPR155 GPR160 GPR171 GPS1 GPX1 GPX4 GRAMD1A GRAMD1B GRAMD1C GRAP GRAP2 GRINA GRIP1 GRK5 GRWD1 GSAP GSK3A GSTA1 GSTP1 GTF2F1 GTF2H1 GTF2H2 GTF2IRD2 GTF3C2 GUSB GYPC GYS1 H1-10 HAAO HABP4 HACD2 HACD3 HACL2 HADH HAGHL HARBI1 HAUS4 HAVCR2 HCFC1R1 HCK HDAC2 HDAC4 HDAC5 HDAC6 HDAC8 HDHD5 HEATR5A HEBP1 HECTD4 HELB HELQ HEMK1 HES4 HEXA HEXB HEXIM2 HIBADH HIBCH HIC1 HIF1A HIF1AN HIP1R HIPK2 HIRA HIVEP3 HK2 HLA-DQB2 HLA-DRB1 HLX HM13 HMGB2 HMGB3 HOMER1 HOOK1 HPS6 HS6ST1 HSBP1L1 HSD17B14 HSDL1 HSDL2 HSPA2 HSPA5 HSPB1 HSPBAP1 HTR3A HYI ICAM1 ICOSLG IDH3B IFI27L2 IFNGR2 IFT52 IGBP1 IGF1 IGF1R IGF2BP3 IGFBP3 IGHMBP2 IKBIP IL10 IL10RA IL10RB IL13RA1 IL15RA IL1B IL1R2 IL1RN IL21R IL2RA IL4R IL5RA IL9R ILF2 IMP4 IMPA2 IMPDH1 IMPG2 INAFM1 INPP5A INPP5B INPP5D INSIG2 INSR INTS10 INTS4 INTS6 IQGAP2 IRAK1 IRAK2 IRAK3 IRF4 IRS1 IRS2 ISOC1 ITCH ITFG2 ITGA10 ITGA2 ITGAM ITGAV ITGAX ITGB8 ITIH4 ITM2B ITPKB ITPKC ITPRIPL2 JADE3 JAK3 JAM3 JARID2 JDP2 JMJD8 JMY JSRP1 KANK1 KANTR KARS1 KAT6A KBTBD3 KBTBD4 KCNC3 KCNK6 KCNN3 KCNQ3 KCNQ5 KCTD13 KCTD20 KCTD21 KCTD7 KDM3B KDM4B KDM5B KHDRBS2 KHDRBS3 KHK KHNYN KIAA0319 KIAA0319L KIAA1217 KIAA1958 KIF13A KIF5C KIFBP KIFC2 KIZ KLC4 KLF3 KLHDC1 KLHDC10 KLHDC2 KLHDC4 KLHL20 KLHL22 KLHL24 KLHL29 KLHL32 KLHL6 KLHL8 KLK1 KMT5C KPNA3 KRIT1 KRT17 KRT18 KRT19 KRT8 L2HGDH L3MBTL4 LACTB LAIR1 LAMA3 LAMA5 LAMB3 LAMC1 LAMC2 LAMTOR4 LAPTM4A LAPTM4B LARGE1 LATS2 LAYN LCN10 LCN2 LCORL LDHA LDHB LDHC LDLRAD4 LEKR1 LENG9 LGALS1 LGMN LHFPL2 LHPP LIAT1 LIMD2 LIMK2 LIN52 LINC02798 LINGO1 LITAF LMBR1L LMF1 LMF2 LMNB1 LNX2 LONP1 LONP2 LONRF3 LPCAT3 LRCH3 LRCH4 LRP11 LRP5 LRRC14 LRRC23 LRRC37A LRRC40 LRRC41 LRRC58 LRRC75A LRRC8D LSP1 LSR LTAP1 LY9 LYSMD4 MACROD1 MAD2L2 MAGED1 MAIP1 MAML3 MAN2B1 MAP1LC3A MAP2K1 MAP2K5 MAP3K13 MAP3K14 MAP3K21 MAP3K5 MAP3K8 MAP4K2 MAP4K3 MAPK13 MAPK3 MAPK8 MAPK8IP3 MAPKBP1 MARCHF3 MARCHF8 MARCHF9 MARCKSL1 MARK4 MARS1 MAST4 MAU2 MAZ MBD3 MBOAT7 MBTD1 MCAM MCC MCM5 MCM8 MCTP2 MDK MECP2 MED24 MEGF9 MERTK METAP1D METTL16 METTL22 METTL26 MFHAS1 MFSD12 MFSD2A MGMT MGRN1 MIB2 MICALL1 MICOS13 MICU1 MICU3 MID1 MID2 MIF MILR1 MIMS1 MISFA MITD1 MLXIP MMP1 MMP12 MMP9 MMUT MOB1B MORC4 MOSMO MOXD1 MPP1 MPP7 MROH1 MRPL36 MRPL48 MRPL52 MRPL53 MRPL55 MRPL57 MRPS17 MRPS18A MRPS21 MSI2 MSMB MT-ATP6 MT-CO1 MT-CO2 MT-CYB MT-ND3 MT-ND4 MT2A MTA3 MTAP MTCH2 MTCL1 MTFP1 MTHFD1L MTHFD2 MTMR8 MTRFR MUC16 MVB12B MVK MVP MXI1 MYBPC2 MYH11 MYO15B MYO19 MYO1G MYO5B MYO9B MYOCOS MYOM1 MYPOP MYRFL MYT1 N4BP2 N4BP3 NAA38 NABP2 NACC1 NADSYN1 NAMPT NAPEPLD NAPRT NARF NARS2 NAXE NBDY NBEA NBPF1 NBPF14 NBPF15 NBPF20 NCDN NCF1 NCK2 NCKIPSD NCMAP NCOA1 NCOA7 NDC1 NDRG3 NDUFA1 NDUFA11 NDUFA13 NDUFA2 NDUFA3 NDUFAF2 NDUFAF3 NDUFAF6 NDUFB1 NDUFB11 NDUFB2 NDUFC1 NDUFC2 NDUFS1 NDUFS5 NDUFS7 NDUFS8 NDUFV2 NECAB3 NECTIN1 NEIL1 NEIL2 NEK10 NEK4 NEK9 NELFE NELL2 NENF NEO1 NETO2 NEXMIF NF2 NFATC1 NFIC NFKB2 NFX1 NFXL1 NHERF1 NHP2 NIBAN3 NICOL1 NINJ1 NIPA1 NIPSNAP1 NIPSNAP2 NISCH NKD1 NLGN3 NLRP1 NME4 NMNAT3 NMRAL1 NMRK1 NMT2 NOL10 NOL3 NOMO1 NOMO2 NOMO3 NOTCH2NLA NPIPA1 NPIPB13 NPIPB15 NPL NPRL3 NQO2 NR1D1 NR2C1 NR3C2 NRF1 NRIP1 NSD2 NSDHL NSMCE1 NT5C2 NT5DC3 NTRK2 NTS NUAK2 NUDT2 NUMB NUP210 NUP62CL NUP85 NXF1 NXN NXPH4 OAZ2 OBSCN OCEL1 OCRL ODF2L ODR4 OGFOD2 OGFR OGG1 OIP5 OOEP ORC6 OSM OST4 OTUD5 OTUD7B OXA1L P2RX1 P2RX5 P2RY13 P2RY8 P4HB PA2G4 PABIR2 PABPN1 PACRGL PACS1 PADI2 PAFAH1B3 PALS2 PAM PAN2 PARD6G PARP16 PARP6 PARVB PATL2 PAWR PAXX PCDH9 PCED1A PCED1B PCNX4 PCSK7 PDE3B PDE4A PDE6D PDE7B PDE8A PDGFD PDHX PDK3 PDPR PDXK PEAK1 PEG10 PELI2 PER2 PET100 PEX11G PEX6 PFKFB3 PFKL PGAM5 PGAP1 PGGHG PHACTR4 PHGDH PHKA2 PHLDB2 PHLDB3 PHLPP1 PHLPP2 PHPT1 PHYKPL PI3 PIAS2 PIDD1 PIGB PIGM PIGU PIGX PIK3CB PIK3CD PIK3IP1 PIK3R5 PILRA PIM1 PIM2 PIN4 PIP4P1 PIP5K1B PIP5K1C PITPNM2 PKD1 PKHD1L1 PKM PKN1 PKN3 PKP4 PLAAT4 PLAG1 PLAU PLAUR PLB1 PLCH2 PLCL2 PLCXD1 PLD3 PLD4 PLD6 PLEKHA1 PLEKHA6 PLEKHA7 PLEKHB1 PLEKHG1 PLEKHG2 PLEKHG7 PLIN2 PLK3 PLOD1 PLPP1 PLPP3 PLSCR1 PLXNB2 PLXND1 PMEPA1 PMM2 PMPCA PNPLA2 PNPLA6 PNPLA7 POFUT3 POFUT4 POLB POLD4 POLE2 POLL POLR1E POLR2I POLR2J2 POLR2J3 POLR2L POLR3C POLR3E POLRMT POMC PPARA PPARD PPARG PPCDC PPDPF PPFIBP2 PPIF PPIH PPIL6 PPIP5K1 PPM1F PPM1N PPP1R12B PPP1R13B PPP1R14A PPP1R16B PPP1R37 PPP1R3B PPP1R3E PPP2R3B PPP2R3C PPP6C PPT1 PRAF2 PRAG1 PRB3 PRCD PRDM1 PRDX2 PRDX6 PRELID2 PRH2 PRICKLE1 PRKAR1B PRKAR2A PRKCB PRKCE PRKCZ PRKG1 PRKN PRNP PROSER3 PRPS2 PRR4 PRSS21 PRXL2A PSD3 PSEN1 PSMC1 PSMD2 PSMD5 PSMF1 PTCD3 PTGS2 PTK2 PTPMT1 PTPN1 PTPN13 PTPN20 PTPRG PTPRK PTPRO PTPRS PWWP2B PWWP3A PXDC1 PYCR3 PYGB PYGM PYHIN1 PYM1 QPCT QPCTL QPRT QSOX2 RAB11FIP3 RAB11FIP5 RAB20 RAB23 RAB37 RAB39B RAB3A RAB3IP RAB40C RAB7A RABEPK RABGAP1 RABGGTA RABL2A RACK1 RAD23A RAD54L RAD54L2 RAPGEF5 RARRES1 RASGRF1 RASGRP2 RASSF6 RASSF8 RAVER1 RAVER2 RB1 RBFOX2 RBM11 RBM23 RBM38 RBM47 RCBTB1 RCBTB2 RCCD1 RCSD1 RECK RELB RELL2 RENBP RERE RETREG1 RETREG3 REX1BD RGL2 RGPD5 RGPD8 RGS7 RHBDL2 RHD RHOF RHOG RHOH RHOT2 RHPN2 RILPL1 RILPL2 RIMKLB RING1 RIPOR1 RITA1 RMI1 RMI2 RMND1 RNASEH2C RNF130 RNF138 RNF144B RNF149 RNF19B RNF215 RNF220 RNF24 RNF25 RNF31 ROBO1 ROMO1 ROR1 RPA2 RPA3 RPH3AL RPL10 RPL11 RPL12 RPL17 RPL19 RPL26 RPL28 RPL32 RPL34 RPL35A RPL36 RPL36A RPL37 RPL37A RPL38 RPL39 RPL4 RPL41 RPL5 RPL8 RPLP2 RPRD1A RPS10 RPS10-NUDT3 RPS12 RPS13 RPS15 RPS15A RPS21 RPS23 RPS24 RPS25 RPS27 RPS27A RPS28 RPS29 RPS3 RPS3A RPS5 RPS6KA3 RPS6KA6 RPS6KB2 RPS8 RPSA RPSA2 RPUSD3 RRAGD RRP7A RSAD1 RSPH9 RTL8C RUBCNL RUFY3 RUNX1 S100A2 S100A7 S100A8 S100A9 S100P S1PR1 SACK1E SAMD1 SAMD10 SAMD12 SAP30 SARAF SARM1 SARS1 SARS2 SAT2 SATB1 SBF2 SBNO1 SBNO2 SC5D SCAMP4 SCAMP5 SCAP SCAPER SCARB1 SCD5 SCGB3A1 SCMH1 SCO2 SCX SCYL1 SDAD1 SDK1 SDK2 SEC22A SEC23A SEC24A SEC24B SEC62 SECISBP2L SEL1L3 SELENOM SELENON SELENOO SELL SELPLG SENP3 SENP5 SEPTIN1 SEPTIN9 SERAC1 SERF2 SERINC5 SERPINB6 SERPINE1 SETD9 SF3A2 SFMBT1 SFN SFXN5 SGF29 SGPP2 SGSM2 SGSM3 SH2D2A SH2D3A SH3GLB2 SH3PXD2A SHARPIN SHB SHF SHISA8 SHISAL2A SHKBP1 SHLD2 SHMT2 SHPK SIDT2 SIGIRR SIK2 SIMC1 SIPA1 SIPA1L1 SIPA1L2 SIPA1L3 SIRT2 SLA SLAIN1 SLBP SLC15A3 SLC16A1 SLC17A9 SLC18B1 SLC19A2 SLC1A4 SLC22A15 SLC23A2 SLC23A3 SLC24A1 SLC25A1 SLC25A14 SLC25A17 SLC25A29 SLC25A37 SLC25A39 SLC25A43 SLC26A11 SLC27A2 SLC29A3 SLC2A11 SLC2A5 SLC2A6 SLC2A9 SLC30A4 SLC35A2 SLC35A5 SLC35F1 SLC35F2 SLC37A3 SLC38A12 SLC39A1 SLC39A3 SLC39A4 SLC39A9 SLC41A2 SLC44A1 SLC44A2 SLC49A4 SLC4A2 SLC5A11 SLC5A6 SLC6A16 SLC7A5 SLC7A7 SLC9A1 SLC9B2 SLCO4A1 SLMAP SMARCA4 SMCHD1 SMG6 SMG9 SMIM14 SMN1 SMPD1 SMPDL3B SMTN SMURF2 SMYD3 SNAP47 SNAPC1 SNAPC3 SNED1 SNRPN SNTA1 SNTB2 SNX4 SNX8 SNX9 SOCS3 SOD1 SOD2 SORBS3 SORD SORL1 SOS2 SPACDR SPART SPATA20 SPATA24 SPATA33 SPATA6 SPDYA SPDYE1 SPDYE2 SPHK2 SPIN2B SPINT1 SPINT2 SPMIP4 SPNS1 SPOCK2 SPON2 SPP1 SPRED1 SPRED2 SPRR1B SPRY1 SPSB1 SRD5A1 SREK1IP1 SRM SRPK2 SSH2 ST14 ST6GAL1 ST6GALNAC3 ST6GALNAC4 ST7 STAG1 STAG3 STARD10 STARD9 STAT3 STAT4 STATH STEAP1B STK3 STK32C STMN1 STOM STS STX3 STX5 SUFU SUGCT SUGP1 SULF2 SULT1A3 SUPT7L SUPV3L1 SVIL SYAP1 SYNGR1 SYT17 SYTL3 SZT2 TACC3 TACO1 TAF3 TAF6L TAF9B TAFAZZIN TAMALIN TANC1 TANC2 TANGO6 TARS3 TATDN3 TBC1D15 TBC1D16 TBC1D2B TBC1D8 TBC1D9 TBCCD1 TBCD TBL1X TBL3 TBXAS1 TCEA2 TCEAL4 TCF7 TCF7L1 TCFL5 TCN2 TCP11L2 TCTN2 TECPR2 TECR TELO2 TENM4 TESK1 TESK2 TEX14 TEX22 TEX30 TFB1M TFDP2 TFE3 TFEC TFF3 TG TGFB1 TGFBI TGIF1 TGIF2-RAB5IF THAP11 THEMIS2 THOC1 THOP1 THRB TIMM17B TIMM44 TIMM50 TIMM8B TIMP2 TINCR TLCD3A TLCD4 TLE1 TLE5 TLR2 TM4SF1 TMA7 TMBIM1 TMC8 TMCO6 TMEM106A TMEM140 TMEM143 TMEM156 TMEM161A TMEM163 TMEM170B TMEM175 TMEM178B TMEM184B TMEM185B TMEM205 TMEM238 TMEM25 TMEM259 TMEM273 TMEM38A TMEM38B TMEM45A TMEM62 TMEM63A TMEM71 TMEM80 TMPRSS9 TMSB10 TMTC2 TMX2 TNC TNFAIP6 TNFSF8 TNRC6C TNS3 TOM1L2 TOMM5 TOPORS TOX2 TP53I3 TP53INP1 TPCN1 TPCN2 TPD52L2 TPI1 TPM1 TPP1 TPRA1 TPRG1L TPST1 TRABD TRABD2A TRAPPC6B TRIB3 TRIM28 TRIP10 TRMT1 TRMT10B TRMT10C TRMT2B TRMT61B TRNAU1AP TRPC1 TRPC4AP TRPS1 TRPT1 TRPV3 TSNARE1 TSPAN13 TSPAN17 TSTD1 TTC21A TTC3 TUBB2A TUBB4B TUBD1 TUBE1 TUBG2 TUBGCP4 TUBGCP6 TXK TXNDC16 TYW1B TYW2 TZMP1 U2AF1 UBA52 UBAP1L UBAP2 UBE2D2 UBE2E2 UBE2E3 UBE2O UBE2R2 UBE3D UBE4B UBL5 UBL7 UBQLN4 UBR1 UBTD1 UBTD2 UBXN11 UBXN2A UCK1 UCP2 UGT8 ULK1 UMAD1 UNC45A UNK UNKL UPP1 UQCC1 UQCR10 UQCR11 UQCRQ URGCP USP20 USP32 USP36 USP37 USP50 USP53 USP54 USP8 VAC14 VASH1 VAV1 VAV3 VEGFA VEGFB VHL VKORC1 VKORC1L1 VMP1 VPREB3 VPS16 VPS33A VPS37B VPS4A VSIG1 VTA1 WASHC1 WBP1 WBP2 WBP2NL WDR13 WDR45 WDR54 WDR6 WDR74 WFDC2 WFS1 WIPF3 WWC1 WWOX XYLT1 YAE1 YAP1 YARS1 YEATS2 YIPF2 YLPM1 YPEL1 YPEL2 YPEL3 ZAP70 ZBED8L ZBTB16 ZBTB26 ZBTB32 ZBTB44 ZBTB46 ZBTB7A ZC3H14 ZC3HC1 ZC4H2 ZCWPW1 ZDBF2 ZDHHC4 ZDHHC9 ZEB2 ZER1 ZFHX2 ZFP57 ZFPM1 ZFTRAF1 ZFYVE16 ZG16B ZGRF1 ZHX1-C8orf76 ZHX2 ZHX3 ZKSCAN8 ZMYM2 ZMYM5 ZMYND11 ZNF134 ZNF141 ZNF142 ZNF16 ZNF165 ZNF169 ZNF2 ZNF212 ZNF215 ZNF248 ZNF250 ZNF251 ZNF26 ZNF268 ZNF286A ZNF292 ZNF296 ZNF316 ZNF318 ZNF331 ZNF33B ZNF358 ZNF37A ZNF382 ZNF383 ZNF385A ZNF408 ZNF426 ZNF446 ZNF532 ZNF540 ZNF546 ZNF549 ZNF554 ZNF559-ZNF177 ZNF569 ZNF579 ZNF580 ZNF594 ZNF600 ZNF611 ZNF615 ZNF688 ZNF703 ZNF711 ZNF746 ZNF75D ZNF777 ZNF780A ZNF780B ZNF783 ZNF785 ZNF786 ZNF79 ZNF804A ZNF805 ZNF816-ZNF321P ZNF821 ZNF829 ZNF84 ZNHIT2 ZNRD2 ZNRF1 ZNRF3 ZP3 ZSCAN9 ZSWIM6 ZSWIM9 ZW10
Column: ccr-24-3679_supplementary_data_s1_suppds1.xlsx-Fig_4C-Gene_name

Paper: PMC12314508 (part 2 of 3)
